Paper: PMC9984297
Source: Rummagene, which extracts columns of genes from supplementary tables. Genes are given as human symbols even where the study used another organism, and not in the table's order.

Column: mmc1.docx-0-Gene_1
Caption: Multimedia component 1
Genes (37): CD44, PCNA, KRT19, LUM, LAMB1, EGFR, EGF, ERBB2, IGF1, CCN2, TIMP2, CDK6, CD274, STK3, MST1, GAPDH, CD24, TEAD4, HAS2, LAMC1, CDK2, FGF2, CDK1, LATS2, TIMP1, CDK4, HPRT1, LATS1, TNFRSF1A, KDR, HGF, IL6R, YAP1, PCOLCE2, FZR1, VEGFA, MET
